Paper: PMC9792100
Gene lists read by software from the paper's tables and supplementary files (Rummagene). Names were converted to human gene symbols, whatever the organism studied; row order is not kept.

Column: fimmu-13-1038650.nxml--Glycolytic_enzymes
Caption: excess lactate produced provides glucose rather than carbon source for oxygenated cancer cells (72). **Table 1**  Summary of the mechanism and clinical relevance of key glycolytic enzymes in the progression of PCGLUT1GLUT3SGLT1SGLT2HK2PFKFB3/4M2-PKRPISHMTPHGDHGFPT
Genes (8): SLC2A3, HK2, RPIA, SLC5A1, GFPT1, SLC2A1, PHGDH, SLC5A2
